Source: Rummagene, which extracts columns of genes from supplementary tables. Genes are given as human symbols even where the study used another organism, and not in the table's order.

Genes (900): ABCF2, ABCD3, R3HDM2, SPATS2, WDR47, ADCY1, USP19, ERBB2, ZDHHC8, CDC42BPA, CLTA, LCK, NTRK3, CORO1A, ATP6V1A, SFMBT1, PTPRM, ADAD1, CD72, ZNF512B, UBE4A, MYEF2, PUM2, MYT1, FOXJ2, PCIF1, HTT, STT3A, LBR, WASF2, PLEKHO1, AMBRA1, PPARGC1B, FMN2, ATP2C1, FBXO3, HYOU1, PPIE, EHBP1, LARGE1, UBR3, PTPRF, WARS1, MAST1, SPRYD3, PER2, ASTN2, NOTCH2, DGKA, EIF4A2, PGD, NOL6, PDGFRB, BMPR2, IPO7, NSUN2, KIF13A, EZH2, PAPOLG, TMEM132D, SMC2, IWS1, EZR, ESRP1, AP4E1, PRPF8, TTBK2, LMTK2, PDHA1, SRPX2, HMGCR, ARFGEF3, BAZ1B, TP53BP1, GRIP1, CLP1, XPR1, PRKAR2B, HINFP, TAF5, SPAG9, FBN2, LARP4, DLGAP2, ARHGEF2, AHCYL2, DMXL2, PHF21B, POU2F2, DEPDC5, PPAT, TSG101, PTK2, HIPK1, ADAM10, STAT4, DSP, TSC2, ENAH, KLHL9, TRIP12, KMT2C, AFF2, SRPK2, BRD7, TRABD, ZC3H12C, MUC5B, ZNF133, IGSF1, RELN, CLPTM1, ECPAS, MLLT10, DSCAM, PSEN1, DBF4, PCDH17, ATG16L1, RPL26, GANAB, PXK, GXYLT1, FAM169A, SAFB, GSK3B, DCAF15, CYFIP2, TAB2, MBD5, ZC3H7B, HIVEP2, GCN1, AGFG1, FHIP2A, LPCAT4, SRGAP3, UBN2, RPL5, COL11A1, TNIP1, SPTY2D1, BNC2, DOCK9, POLR2B, ALDH1A3, PLCB1, GLG1, ADD3, ATP13A3, LAMP1, POFUT1, DOP1A, CBX1, CAD, STT3B, ARHGAP32, NUP205, CFH, ZFYVE1, RIF1, DIP2B, LLGL1, FMNL1, FAM168A, MET, NUP155, SF3A3, ARPC3, HSP90B1, CIT, SUPT5H, TNS3, NR2C2, FAT3, ARHGEF3, GK, PRKCQ, RASGEF1A, SLC39A10, CYLD, PHF19, ARPC2, MYO18A, HSF2, HIP1, PDZD2, CCAR1, CLIP3, PDZD8, FGFR2, GPS1, UNC5A, LRRTM1, NAP1L4, TNFSF12-TNFSF13, PREP, IPO13, IPO8, NR1D1, STXBP5, CSMD3, MAGI1, B4GALT6, TOPORS, NAV1, SMAD5, HGF, FOXK2, RMC1, DOCK4, KDM4A, KDR, DOCK2, SLC29A1, VIRMA, C3, WDFY3, SLAIN1, SLC12A5, MACF1, ATOSA, PCGF3, PDZD4, OSBPL6, SYDE1, SEMA3A, ARK2C, NADK2, PRICKLE2, AP2B1, USP34, STAT5A, CDAN1, TBX18, NRG2, HSPA14, ATL1, GRID1, DDHD1, NCBP3, GRHL1, FAF2, IKBKB, ARNT2, ADCY5, FRYL, SF3A1, PPARGC1A, TAB3, ABI2, DDX4, CTPS1, FLT1, NUMA1, SVIL, NFKB1, TSC22D1, ARRDC3, WDR18, PLXNA2, GIGYF1, ATP6V0B, NCAM2, FBXO30, PCGF5, TJP1, UBA6, CACNA1I, NKTR, PKD2, PRDM14, GDA, MKRN1, OSBPL8, RNF40, PCLO, EIF4G1, ATP8A1, MYBL1, LRP2, DENND5A, MRC2, NRBP1, SIPA1L2, HDLBP, FBLN5, GID8, MYBL2, CTR9, PRKCA, EGFR, LIMCH1, NPTN, ZFHX3, FAT4, SGTB, MFN2, PIAS2, XPNPEP1, SMCHD1, TYW2, PSME4, VPS26B, SCAF4, DDX21, POU2F1, CSTF3, SLC18A2, ADGRF5, TIAM1, NF1, MORC2, ITCH, RNF121, ACVR1, TPP2, RPTOR, KCNH4, TBCEL, YEATS2, PIK3CB, GDF5, MAP3K5, LEPR, GPHN, PRKAR1A, INTS8, TLN1, LRP12, AKAP6, NAV2, NIPSNAP1, ATP6V0D1, DYNC1H1, EEF1A1, MALT1, MEGF10, PHF23, ZBTB20, PABPC1L, DHX8, NCOA7, ATP2B2, SYCP2, SMC1B, HYCC2, EML1, MDN1, TUBGCP3, MYH11, PHC3, TRAPPC10, USP33, BACE2, HERC1, UAP1, IL1RAPL1, ATRNL1, SLC25A19, CHTOP, CHD8, TXLNA, ADGRG2, SORCS1, SMG6, ZNFX1, KLHDC3, CLCN3, CEPT1, TLE1, HDAC8, RC3H1, HDAC6, PDS5B, DLC1, TGIF2-RAB5IF, ARNT, UBE2Q1, RIPOR2, NAV3, REST, NFASC, SCN3A, DAAM1, MYH10, ANAPC7, REV3L, SMARCD2, ADGRL3, SNX1, TTC7B, IGF2R, NR3C2, UBAP2, TCF12, WSB1, PPP2R3A, KIF5A, APPBP2, MTOR, COL2A1, HNRNPA1, RAPGEF4, AP1B1, UBE3C, MTMR4, WDR7, RANBP2, DDX42, AAK1, RAP1A, MAP3K9, KCNN1, TP63, ADAMTS19, RBM26, EIF4A1, COPG1, PIK3R1, SMARCC1, ZNF462, CDKL5, PRKCH, RAB3GAP2, ARAP3, STAM, ZBTB21, DAPK1, PRKAR2A, LTBP4, ADCY9, CSF1R, ASTN1, SMARCE1, MAP3K12, IPO11, MYO9A, EDC4, LTBP3, CMTR1, ADD2, WWP1, CNNM1, CCAR2, HELZ, MAP3K4, MAPKBP1, ARMC8, TEX264, PDLIM4, DENND2A, DPP8, ARFGEF2, ROBO2, SGSM1, PPP2R5B, ATP1A1, RALGAPA1, DVL3, SLC9A1, CAPZA2, LGR4, PTPN2, CBLB, MED1, PARK7, TOPBP1, MKLN1, ATP13A1, SCN5A, FZR1, PTEN, RNF123, VPS13D, SPECC1L, SIK3, TMEM183A, MON2, SLC35G1, RNF17, CCDC88A, DDN, KCND2, TENM2, ASIC2, TLN2, RHOT1, CACNA2D3, RAP1B, NTN4, NAA35, ANKRD46, SPEN, FER, SLC4A4, ARHGAP30, RBL2, PSIP1, ABLIM1, CNST, OXSR1, RNF8, NELL2, CACNA1D, DRG1, NCOA6, LAMC1, PHRF1, USP32, CPT1A, IL6ST, ZDHHC5, EPHB1, ADAR, NUP188, HEATR1, CLIP1, SLC12A2, RASGRP2, DCTN2, AQR, ATRN, XKR4, CRLF3, FNBP4, ALCAM, DDR2, SLTM, USF3, HTR1A, PLPPR4, MTMR3, SYNRG, KIF1A, ZBTB7C, TTBK1, KIF21B, NFAT5, SLC6A8, VPS18, SIPA1L1, DAB2, GTF2H1, DEF6, HSP90AB1, PTK7, DGCR8, JAK2, SIN3B, RAP1GAP, TASOR2, UBXN4, DAAM2, WNK1, SMARCA2, OTUD4, WWP2, TMEM131, KALRN, BECN1, MSI2, ODC1, HOXA3, RBPJ, PSAP, BRWD1, YLPM1, ADGRA3, CASKIN2, USO1, VPS54, MAP4K1, EYA1, ALB, CIZ1, ATP2A2, RAPGEF5, PICALM, ARHGEF18, SSH1, AFTPH, NCKAP1, MED12L, SPTAN1, POLD3, FLCN, ATP11B, FAM120C, CTNNA1, PIK3R2, MIER1, CASZ1, MEGF8, DDX46, KLHL18, AGO1, THRB, SLC6A6, HBS1L, PAN2, INTS10, CLSPN, PPIG, PPM1G, AKT2, LCP1, STK40, COL12A1, PTPRU, ADAMTS6, TEK, ACACA, COL3A1, GRAMD1B, AP2S1, FUT8, HIF1A, DENND4B, SEMA4D, PARD3, GABBR2, NOL4, CRY2, POLR2H, NDC1, ZC3H12A, SNRNP200, GRM2, PAN3, REPIN1, SCUBE3, MICAL3, CRTC2, STS, EPHA4, SH3GL2, RASGRF2, IL13RA1, NEMF, LRP1B, PDE7B, NR4A1, PLEKHA5, DNAJC7, PLK2, DGKD, GABRA4, COBL, ARFIP2, TAOK2, SPTB, SALL4, TAGAP, STARD7, DCUN1D1, SLMAP, ICE1, IREB2, RC3H2, TNRC6A, PIK3AP1, ELOVL6, PREX1, NFATC1, CUL9, GCNA, CUX1, PIKFYVE, PIK3C2B, LRRC8A, CDC37L1, HNRNPA3, ANK2, HNRNPM, ARID4B, TTC17, PAIP1, FAM13B, NCOA3, ZNF687, ASAP2, AFDN, CDCA3, KIRREL1, HECTD1, SMC3, ACBD3, MGAT5, NFATC3, FLNC, PTPRZ1, DMXL1, FBXO21, UBR4, TAOK3, ARHGAP26, BLNK, TRPC5, USP49, ADAM22, PPP4R1, DTNA, XPOT, NRG1, AGO4, SNX2, BBX, NUP214, FCF1, THBS1, MYCBP2, ZNF644, ARID2, GLI3, PRPF40B, CTIF, PAX3, ANK3, ST8SIA3, TTL, SLC41A2, TECPR2, POLR1A, HERC2, MACROH2A2, MAP4, ANO8, INTS2, MEIS2, MPHOSPH8, ESCO1, ERC2, ITSN1, ERBB4, RSL24D1, INTS13, SLC1A2, ACTL6B, NLGN4X, BRINP2, MARK2, ZER1, CDYL, JAKMIP2, SUPT16H, BCAR3, GRIK3, COL27A1, STRN, ARHGAP17, RAB2A, ANKFY1, PCDH19, PDZRN3, FBXW11, HSPA4, USP42, LYST, USP25, TBC1D14, UBQLN4, POGK, PTPRK, ESPL1, RDX, CAPRIN1, TRMT1L, REV1, JMY, MAP3K3, TENM4, MAP3K13, MAOA, SF3B3, SLC40A1, KAT7, LRP5, INTS3, PCDH11X, GGA1, MBNL2, NIPBL, TRRAP, NFE2L1, PRDM11, DUSP6, CHD6, CELSR1, PNPT1, IBTK, RAB33B, SPEG, NCAPG2, SYMPK, SLC24A3, ACVR2B, CNTN1, KMT2D, STAT1, MORC3, STAU1, MDH1, C17orf75, GFPT1, ACLY, KBTBD6, EPHB3, CBFA2T2, LDB2, RASGRF1, ZNF236, HMBOX1, MTMR12, RCL1, KAT2B, DPP6, MRGBP, MYO5A, DCLK2, PABPC1, PHLPP1, TP73, ADCY2, ZNF423, KIF26B, MARF1, CARD11, CDC37, CHSY1, GRHL3, TEX10, FNIP1, SCAF11, MCF2, MAP7, HECW1, MAPRE1, XPO7, MMP14, LNPEP, PCNX1, NAA25, HIPK2, EPHB2, HCFC2, GRIA1, SLC2A13, SMC5, SH3RF3, DHX36, PTPN4, ABCA2, ST7, DCHS1, VCAN, PRDM2, ZMYND8, MTF2, DST, COL4A1, ECE1, XRCC5, ALAS1, FAM171A1, BCL2L11, SRRT, TMEM178A, ADGRL2, CADPS2, RYR3, PPARD, GAB2, DDX23, PPP6R1, GON4L, WTAP, CCNJ, RBM22, ANO1, UPF1, FGD6, TENM3, DNMT3B, HSPH1, CDK8, DNAJA2, FHIP1B, ARHGAP21, VCL, CLOCK, CKAP5, USP5, KIT, COPB2, CDK5, ATAD5, FRY, AP3B1, AFF3
Column: NIHMS845776-supplement-7.xlsx-Variants-GENE_NAME

Genes (1336): MN1, ARAP1, EFCAB8, TMPRSS12, ADH4, EIF3L, DNAJC1, KCNE2, FGF12, TNPO3, PRPH2, SPAST, ACACA, DNAH7, WAC, AP3B1, RHOBTB2, DHX40, CD40, STXBP1, SPARC, MED28, C15orf40, STIL, ARHGAP26, SKAP1, OBSCN, GSPT2, P4HA3, ATP1A2, KCNMA1, KRT32, CNKSR2, SRRM1, ARMC3, AIP, NDUFA9, ARFGEF2, DNMT3A, LARP7, CBFA2T3, RDH8, NKTR, RAC1, TUSC3, ECEL1, CIT, RIC8B, ANKRD17, KIF1A, SEC23IP, LRRK1, TEKT3, CTC1, RAB31, KANSL1, CTNNA2, ITGA9, TRIP10, ECHDC2, SIK3, CYP27C1, TRIP12, SETDB2, SPTB, SPIN1, GOLGB1, ADCY3, SMAD6, ROBO1, ZZZ3, CMIP, OTOGL, AFF3, EXOC2, CD101, PLEKHN1, ZWINT, ANKRD11, COLQ, DOCK9, SLC9A3, AIFM3, MYH2, ULK3, MED13L, DNAI7, OR10Q1, SEPTIN4, GLIS1, USP40, FOXK2, ATM, KLK3, COL11A2, ZNF541, RAD51, DPP9, KHK, PCGF2, CUX2, VWDE, CEP95, ABCC3, PGM3, GTPBP8, SMU1, C1orf141, TIMM44, TMEM42, SMC3, RHBDF1, BCAT1, MUC4, TMEM87B, ASRGL1, NF1, CASP9, TOP2B, GTF2H4, IGDCC4, RABGGTB, SETDB1, SLC30A3, TANC2, NAMPT, SLC10A7, GCM1, CTBP2, YIF1A, FBXO21, RSPH6A, RTN4RL1, SLC5A6, PLD3, SLC45A3, SCARB2, MTOR, TRIM9, WNK2, CD244, LIMCH1, SLC6A9, CCBE1, PLA2G15, IL18R1, NCKAP5L, CREBBP, HEXD, CAPN8, SPATA2, PPM1D, MYRFL, CDH23, LRP4, TRIM6, PTPRS, NOP9, ZNF425, GPR15, ARHGAP35, CDKAL1, LEF1, MYO1E, DMXL1, KCNB1, KLRD1, ZNF479, LDHA, LCMT2, PCDHB1, CDADC1, EVC2, DEAF1, RLBP1, ARID1A, HECW2, ASAP2, CERT1, CEACAM21, UBA1, NEB, ALDH9A1, CEP192, CTSB, BRWD1, FAM47E, SDK2, WRN, MET, KDM3B, ORC1, PIGR, ADGRB2, SLC5A11, POR, GSE1, PTCHD4, TRPC5, SDK1, EIF6, ERN2, TBL3, PHF12, IRGC, CNTNAP4, SMTN, UNC80, ACAP2, LAMA1, MFAP3, KCNJ4, SLAMF9, POLA1, NIM1K, ADGRA3, SLC39A9, MTA1, EPX, GRIN2A, VPS13D, KDM4B, CTBP1, PARP15, ACACB, ATP10B, ZNF844, KIF18B, MAPK11, GIPC2, ADAM30, ADCK5, SMC1A, ADCY2, TNXB, PDE11A, TANC1, WIZ, CDK13, DNMT1, CNOT2, CAMSAP3, CAMK2G, DPYSL5, HACL2, DRD2, PALLD, NRIP1, MYT1L, IGSF3, NFAT5, MR1, SPPL2B, COL3A1, RBMS1, AARS2, SUSD4, DAAM1, FHDC1, RPH3A, EXOC7, GABRB2, OR2T1, CHEK1, DIS3L2, ZBTB41, HOOK3, NOP2, OR4X2, HEATR1, STAT4, GRHL3, GPR108, TEKT5, PLEKHB2, G3BP2, FBXO22, ZBTB20, SMARCA2, SSPN, TBC1D20, FLNA, ZNF550, BAZ1A, SRGAP2, TMEM131L, CPLANE1, IQSEC2, NKX2-2, TMPRSS15, IFT172, IQCE, ADGRV1, CACNA1D, ENO2, ATXN3, ALK, SIX1, CTTNBP2, KCNC4, HDAC8, PPP1R9B, SF3A3, MYO1G, TBC1D1, CCNL2, SLC5A10, PEX19, TTBK1, CDKL5, ARHGAP25, GCKR, PCDHGA4, BTN1A1, CEP85, WDR31, OR2C1, MLH1, RBBP6, FAAP24, NCOR1, S1PR4, AKNA, CLPX, DNAI2, UMODL1, TJP2, ILK, LRIG3, PLCB4, PPOX, ORC3, NYNRIN, PAK3, SCFD2, ATP8A1, SPIN3, PHACTR1, ASB16, RPGRIP1, SBF2, SUPT6H, TNKS2, PALB2, OR6Y1, HADHA, ZBTB18, DTX4, JOSD1, DDX60, NIPBL, DIPK1B, NSD1, KMT2A, OCRL, ZNF467, TSEN2, LIAS, CASP7, TGM6, DYNC1H1, SLC2A1, NCKAP1L, BRAF, CHRM4, PGAP6, ZNF175, TRPM7, TOB1, CHRNA10, PEX7, RNF26, ECPAS, LTA, MED15, AP3M1, AMPD2, GALC, IPO9, GFOD1, KCNH4, RBBP4, WEE1, DNAH10, ZRANB3, EPPK1, TNRC6A, HAPLN4, CBLL1, SORL1, CSTF1, DNM1, XIRP2, ATP1A3, HNRNPU, TNFAIP2, GPR84, SOX5, CFAP61, TOPAZ1, TACC2, MYO15B, TLE3, IHO1, PRODH2, NDUFB4, USP8, KMT2B, SCNN1D, NOTCH3, RFNG, CNN2, ATP11C, PLCH2, PKN2, KIDINS220, AAGAB, CLCN4, DTWD2, TPRG1, CLCN6, MED13, SCAP, PTPN11, SH2D3C, ZNF740, GGNBP2, DRC1, CAPN14, ZNF540, ERCC6L, KCNK3, SNX11, TLE2, PTPN7, ZNF365, TDRD1, EEF1A2, POU3F3, ARIH1, FSHR, CACNA1E, ITGB6, SNAP25, SEC16A, TCF20, BHLHE40, TMEM63B, C18orf63, ZNF207, SP8, KIF5C, LPAR1, GNAZ, SCAND3, LZTFL1, KLB, SPHK2, MEIS2, PAOX, ACTRT2, DENND5A, BCAS1, PIK3R3, PRUNE2, EN2, CHD4, FARS2, CCDC40, TM7SF3, DLG4, NRP1, ARHGAP19, BLTP1, UBE4B, RPTN, KAT6A, GHR, CHD3, MYOF, MEP1B, GABBR2, CREB1, SMARCA4, SLC3A2, ARMC9, PSMG4, RFX7, PTCHD1, ACTL6B, DOT1L, ALDH1A3, SLC26A9, AP4M1, FREM2, REEP5, ZNF362, CHAF1A, MTCL2, SGTB, ZSCAN25, CPNE4, GAS2L1, TMCO5A, PRPF31, UCHL5, TNK2, GAS2L2, CD300LF, NELFB, MYCBP2, CTSZ, WNT8A, ZNFX1, LY75, TTC27, FIGNL1, TOX, PAX3, SEC14L5, TBL1XR1, DMD, RAPGEF1, ATF7, CLRN3, CTCF, SLC6A20, AKR7A3, SRRM4, PEG3, CCDC88A, CLSTN3, KDM1A, NKX2-1, PDIA3, ABCC8, COL4A2, ENAH, KCNH1, TRIOBP, ZNF761, C2orf42, CNTN5, CENPF, BCAM, ZNF142, PARN, TRIM5, KIAA1549L, MEF2D, ZMYM4, DHX30, ARB2A, RSL1D1, TAF1, SLC39A12, ARHGAP40, SPTAN1, OR5BS1, SMARCD1, GJA8, CACNA1H, ADD1, SIRPB1, KRT15, SACK1H, TNN, ARRB2, CRACR2B, LUC7L3, CZIB, PKD2L1, CKAP2L, SPDEF, ABCA13, LRRC4, KLHL10, KRT27, ZNF215, CHD7, LAMA4, SNRNP200, IZUMO3, ALDH1B1, MYO1F, PSMA7, KDM1B, ANKRD50, MEGF8, RBX1, RABGAP1L, PSG7, ACTC1, KLHL36, HEPH, SGPP1, ABCA4, MAPKBP1, CFAP57, HDAC4, NIN, MAEA, SETD1B, BARD1, GRM1, CCNT1, PPP2R1A, DNAH12, SNRPA, PECR, VANGL1, ANK3, ZNF536, MTMR4, TSLIG3A, COL11A1, ZNF225, H4C3, SIN3A, KIF5B, KBTBD12, ASH1L, GRAMD1A, EED, GABRA3, SCAF4, SERAC1, CNOT1, RAI1, SH3D19, ALDH3B2, SKIL, SF1, TMEM63C, SOX2, DNPEP, ZNF516, LHFPL3, DYNC1LI2, SATB2, NISCH, LRMDA, CAPZA1, FOXP1, TKT, CRB1, GAPVD1, SLC35F5, ATXN2L, LINGO1, GNAO1, SRCAP, VIP, NID2, GLRA2, MYH9, RAB2A, DHDH, TCF3, CCDC18, MAT1A, NIPSNAP1, TRIO, FNDC7, HRH4, NCAPG, BCL9L, NTRK3, STAG1, ZFYVE16, GAREM2, SLC30A10, ATAD2B, LRCH3, USP9X, CNOT3, FBXL19, CYB5A, GRIA1, ZNF778, H3-3A, ALDH1L1, TSKS, FMN2, ARFGEF3, CBX5, SVEP1, VAC14, TERT, LRRIQ1, RPTOR, PTPRA, BNC2, BRME1, MGAT5B, CCDC89, SNX9, DDAH1, FAM20B, TCTN3, SYNJ1, FOXP2, DLEC1, ABCC9, FGF18, H3C1, MYCN, PRKDC, GAK, LEMD2, TFE3, SCARF2, GLB1, ERMP1, RALGAPA2, TBC1D4, IL12RB2, TBC1D17, PTGIR, NBN, MCF2L, CSPP1, MPDZ, FRAS1, CASKIN2, GOLGA5, MCL1, UBTF, MAP3K9, ZDBF2, NPAS3, NONO, TAF8, MTMR3, ARID1B, CTRB1, LPP, ACTN4, OVCH1, KIF13A, CHAMP1, MUC5AC, SKIC3, SCN3A, OARD1, GJA10, TUT1, RPS27A, RPL34, NDUFA10, SMTNL2, PABPC1, AGO1, ANK2, NLRP10, PIK3C2B, UGT3A1, N4BP1, ERICH3, LRP1, PRPF8, TRPM5, KRTAP19-2, TFRC, MMP9, OPCML, SLC6A13, SV2A, SETD5, KIF20B, ARHGAP31, KITLG, SLC13A1, WWC1, OSBPL2, CUL3, CYP26A1, SLC24A3, CLTCL1, CAMTA1, TMEM45A, NOBOX, CALML4, KDM6A, FBXO15, SSH2, TAB1, KLF12, TEAD4, LARP6, HIVEP2, EIF4G2, RAD54L2, ZSCAN12, PHIP, SGK2, CTNNB1, SERPIND1, RYR2, TMEM154, PLXNA1, OAZ2, NPAS1, PITPNM2, DSP, NEK11, CDC42BPA, PRRC2B, REL, ALS2CL, NAA15, DNAH8, DLG5, CNOT8, HCN1, DBH, DLGAP1, HECTD1, ARHGEF9, CARD14, SLC39A2, TFEC, PCDHGB3, PKHD1, SIGLEC9, KRT77, DHX32, HPD, NPLOC4, PPP1R13L, ZNF146, KRABD3, FYRD1, INTS14, NAA10, GPC1, SYNGAP1, ODF2L, VWF, ADNP, PCF11, ZNF644, CEP63, CDKL4, PML, LRRC31, NBEAL2, MYOM3, B4GALNT3, MYO1A, VPS13B, RRP8, TMEM205, PLA2R1, GPRASP1, LY9, CAMK2B, CCND3, MIA2, ALG13, B4GALNT4, PGR, UBE2E1, TLK2, MUC12, TSPYL1, BCORL1, PPP2R5D, TSPAN12, ATF7IP2, PCDH10, PKD1L1, NOS1, ZNF217, SREBF2, CAP1, PLA1A, H2AC16, ESPL1, VEZF1, NEK1, ABCD2, CEACAM4, MYO5B, POLR1G, ABCG2, CACNA1A, CUL9, FGFR3, API5, DNAH11, SGSM3, ATRX, ARRDC4, KCNA3, SETD2, PEX6, TMEM61, FADS3, H6PD, VKORC1, RYBP, WDR62, MUC16, LRRFIP2, PLEKHA6, DMRT3, JADE1, NTM, SNX22, F7, PDE4DIP, POGZ, GINS2, TMEM232, ECH1, ATP2A2, HEG1, HSPB3, PPP1R9A, INPP5J, DIPK2B, C1GALT1, USP14, D2HGDH, CNGA3, KLHL15, MIB1, CA5B, NUP107, DKKL1, HELLS, KCNG3, RASSF4, ASPH, RASSF5, UQCRC1, PGM1, KDELR1, TNFRSF14, RSF1, JMJD7, ZNF133, MAP3K1, FRMPD1, SCN8A, GZMH, CARMIL1, SMARCB1, RBM12, PCDHB12, LRBA, ARHGEF26, DYNC2I1, PTPRT, RASEF, ZFYVE28, GLE1, TTC9C, MMP19, RERGL, RPS6KA3, PURA, RP1, CDYL2, DDX39B, KLHL32, MYSM1, PYCR2, GRIP1, DCAF7, MECP2, COX11, OGT, LYPD2, DOCK3, MYH13, CYFIP2, MAP3K7, TMTC1, CGNL1, MB21D2, AGAP1, SAP130, ETF1, INO80, PKHD1L1, ZNF783, DIS3L, ACP4, P3H2, TNKS, DDX60L, XIRP1, CYP26B1, DST, TTC39B, VRK2, BBX, GNPTAB, SYN2, FBL, FRYL, TXNDC12, OPALIN, NEK5, MGAT5, LOXL4, SYNE2, HUWE1, TDRD15, RNF145, WDR45, MEF2C, STIM2, CDK5RAP1, ASTE1, TCF4, TRAF6, RBM23, VILL, FNDC11, KCNK12, AFDN, BIRC6, LIG3, TRPM2, TRAK1, UPF1, VWA2, HMG20B, NUCLEOLIN, OR5B3, GABRB3, LRP2, CACNA1G, IGF2R, RUVBL2, PPP4R3A, ODC1, CAPN9, DCHS2, SCN11A, XYLT1, BRD10, TJP3, BCL11A, DNAH6, SNPH, INTS10, ZMYND11, KCNQ2, TNPO2, TMEM214, ENOX1, NGEF, RIPOR3, UPF2, ZNF700, ITGA6, NEBL, CRACD, APOL4, ZBTB1, LENG9, RBM47, PKD1, HSPA9, SIN3B, FRMD8, BCOR, IQSEC1, COL2A1, BCLAF1, MRPL44, PTCH1, PSAT1, CD274, GALNT8, FKBP15, SHKBP1, TLR1, NOC3L, GSTT1, NHSL1, EFS, VTI1A, ADAMTS9, NR6A1, PSD2, SPEN, KMT2D, EP300, MACROH2A1, NLRP5, SREBF1, PACS2, FAM76B, SHANK2, CSNK2A1, KLHL18, PHF20L1, CDAN1, ZNF831, ZNF517, MARK1, SON, KAT6B, NRXN3, MED12, RTN4RL2, OR10H1, RUBCN, NCAPD3, COL5A1, RB1, GATAD2B, DYRK1A, SPOCK1, MTCL3, OR5M1, H2BC5, MSL3, PCDHA5, MUC5B, JPH3, IMPDH2, BPIFB6, ROBO2, OSBPL9, FRY, HOXC10, PLG, OR10G4, RBM20, MADD, CASK, DOC2A, SEMA3C, CCDC15, CD58, PAX2, CNOT12, OR2L3, CCDC39, ARFGAP3, NDUFV1, SMAD4, BTNL8, RICTOR, PDS5B, DOCK6, MAST2, HSF2BP, PLEKHA7, DUSP14, C4orf50, LPIN1, BACE1, FGF5, BFSP1, CHRNA4, EHMT1, TUBGCP6, VPS50, FYCO1, POMP, ATP6V1B2, EIF5A2, DPP4, RTTN, ZRANB1, ATP2B1, RBL2, SHC4, RBM33, INSRR, UBR5, AUTS2, LAMTOR4, TRRAP, LAMC1, PUM2, HECTD4, BAZ2B, UBL3, GPAM, MRPS27, DNAH17, DHX36, GGA2, AFAP1, SAMD9, OR5F1, TBC1D22B, MATN1, DNAAF5, KIAA1549, SPSB1, DDX3X, NEXN, ADCY5, SERPINB12, NOTCH2, ABCA1, ECT2L, ZNF197, GRIN2B, ROBO3, MS4A1, ZFP69, WDR73, TTN, ATN1, RASGRP1, VAPA, SEMA7A, ZMYND12, SETD4, ATP1A1, PRMT2, APLP1, PROM2, ARFGEF1, SYNCRIP, RGSL1, RNH1, CCT2, EBF3, TSNARE1, MGAM, OR10K1, GRB14, FOXN4, PRKD1, DGKH, SENP5, HOMER1, NPAP1, CPSF4, SGCE, EXOSC5, ADAMTSL1, PACS1, PPP2R3A, COL5A3, FANCD2, MSL2, EHBP1, TCF7L2, PROX2, PDIA5, WDFY4, CAMK2A, PRDM10, FGFR2, BRINP3, BTBD9, CLCA1, SLF2, ARHGAP15, GFOD2, PARP9, SLC6A1, LZTR1, ATG10, C4BPA, KLHL27, AOC2, GNAI1, HIP1R, ATP7B, CNNM4, KCNQ3, CBL, FBXO16, PEBP4, RANBP17, PAWR, PFKP, PSMD3, SCN1A, ZBTB37, PLXND1, EVI5, IGBP1, MRPL40, KRT8, ARHGAP20, PODXL2, SCN2A, GLP1R, ZEB2, RPRD2, CLRN2, DALRD3, CHD2, OR7G2, PI4K2B, PHTF2, AGER, CDC42BPB, PPP3CB, CEACAM6, CRY2, FASTKD2, KIRREL1, IL17RC, WNK1, QPRT, SETBP1, SLC6A5, RTF1, SET, STAG2, COL8A1, F2, GRID1, GLP2R, KDELR3, EPS8L3, ZNF341, NRXN2, CACNG3, WWOX, DYRK1B, ITPR1, LARS1, AHDC1, RIC1, WDR19, ACO1, CLTC, PCDHGA12, ACTN1, TSBP1
Column: NIHMS845776-supplement-4.xlsx-DDID_de_novo_variants-GENE_NAME

Genes (13): CHD2, ARID1B, ASH1L, ANK2, ARSD, SYNGAP1, POGZ, CHD8, SCN2A, KDM5B, ADNP, DSCAM, DYRK1A
Column: nihms845776.nxml--Gene
Caption: de novo PTVs in total, all 11 are intolerant of truncating variation (pLI ≥0.9) (**Table 1**)  Top 12 genes with ≥ 3 class 1 de novo PTVs in individuals with ASDASDCHD8ARID1BDYRK1ASYNGAP1ADNPANK2DSCAMSCN2AASH1LCHD2KDM5BPOGZ

Paper: PMC5496244 (part 1 of 2)
